Paper: PMC3493873
Gene lists read by software from the paper's tables and supplementary files (Rummagene). Names were converted to human gene symbols, whatever the organism studied; row order is not kept.

Column: bjc2012461x3.xls-S3-Unnamed_4
Caption: Click here for additional data file
Genes (43): IGF1R, IFT88, THBS1, ANKRA2, ADCY1, POTED, MAP2K4, INPP4B, GLI3, PARD6B, BBC3, NME3, CHRD, ADCY9, ERBB4, MYL5, MAPT, PPP1R3C, ARSG, SPEF1, STC2, PDE4A, UGCG, PDE6B, BCL2, AR, AGR3, AGTR1, CCNG2, NEDD4L, CCDC74B, NME5, GAMT, PSD3, BMPR1B, PIERCE1, PCSK4, TRAF5, TBC1D9, RABEP1, FBP1, CYP2B6, BTRC

Column: bjc2012461x3.xls-S3-Unnamed_8
Caption: Click here for additional data file
Genes (40): CTSF, IDUA, PLCD4, PXN, NEDD4L, ESR1, DACH1, EVL, ASAH1, ERBB3, IRS1, DUSP16, PPM1A, CA12, ARNT2, WWP1, ERBB4, ULK2, ITPR1, DUSP8, ARSG, UBE2I, POLD4, NAGS, NAT1, ZMYND10, GLUL, LTC4S, FGD3, HTR7, GAMT, BBC3, AGTR1, PHPT1, FLT3, PSD3, GRPR, CCNG2, CCND1, SPEF1

Column: bjc2012461x3.xls-S3-Unnamed_13
Caption: Click here for additional data file
Genes (57): PLCG2, TTLL7, AKR1B10, MID1, CCNE1, GTSE1, WNT10A, WNT6, CDC25B, ORC1, PDK1, IDO1, CDK6, EGFR, VEGFA, TTK, DAPK1, IMPA2, PADI2, PLCB4, LDHB, WARS1, CDC25A, CREB3L2, SLC7A5, UGT8, ATP6V1C2, MET, CCNB1, CHEK1, BUB1, POLR2D, PHGDH, KYNU, CDC45, CTSV, LYN, GPT2, PSAT1, MEAK7, KMO, E2F2, CDC20, ORC6, ECE2, TRIP13, CALML5, PTTG2, CCNA2, EIF4EBP1, SERPINB5, ITCH, IL4I1, PLK1, BMP7, ASS1, TDO2

Column: bjc2012461x3.xls-S3-Unnamed_17
Caption: Click here for additional data file
Genes (58): PDE7A, KCNG1, AUNIP, LAPTM4B, LAMP3, MRPS25, INAVA, DNMT3B, ULBP2, GART, MAPK14, AGO2, OGDHL, E2F1, CA9, PRKAA1, DAPK1, CBS, PDK1, PFKP, ADORA2B, HIF1A, GAN, RRM2, COL4A4, IL1R2, INPP4A, PRKX, TJP1, AADAT, CCNB2, SH2D2A, BIRC5, SMC1B, ETS1, BMP7, AMD1, MCM4, BUB1B, MRAS, AGMAT, PLD1, PNP, CTSC, STEAP3, PAPSS2, UBE2C, WNT10A, SOCS1, CYCS, EGLN1, SLC2A1, CXCL1, SRM, PTTG1, PLK1, UBE2S, CD82

Column: bjc2012461x3.xls-S4-Unnamed_4
Caption: Click here for additional data file
Genes (119): RNASE4, HTR2B, NEDD4, PIAS3, CSNK1A1, OXTR, PDGFD, PARD6B, TSC1, IFT46, SCUBE2, BBS4, AGTR1, ERBB4, STK36, IGF1, COL4A5, PSD3, ERBB3, GLI3, STAT5A, BCL2, TGFB3, CLDN11, POLR2L, SOX17, FBP1, PCK1, EPHX2, ULK2, MAP2K4, ACACB, ADCY9, RASGRF2, AR, MAPT, ACADSB, CREB3L4, GAMT, AMT, PDGFRB, RAB5C, PCM1, PPM1A, SUMF1, THBS4, CDO1, PPARG, CFAP69, RUNX1T1, LAMA3, EDNRB, MYH11, AP2A2, PDE2A, CACNA2D2, NEDD4L, SREBF1, CTSF, IQSEC1, P2RX4, CACNG4, MAGI1, MAGI2, ACBD4, CTSO, SESN1, ZFYVE16, IDUA, VEGFD, SH3GLB2, MKNK2, WNT3, POLD4, ITPR1, TRAF5, AOC3, EGLN2, MAOA, CACNA1C, ALDH3A2, SKP1, DUSP4, GLI1, IKBKB, RHOBTB2, ASAH1, CDKN1C, CYP2B6, CCNH, GLUL, MYL5, MAST4, FLNB, CACNA1D, STK32B, FZD4, CAV1, IRS1, ADCY6, UGCG, MAP3K1, DDB2, DUSP1, DNALI1, JAM2, GLS2, IGF1R, SFRP4, SOCS2, LAMA2, ZBTB4, BMPR1B, RASA1, AXIN2, NFATC4, PHKG2, ADCY1, AKR1C3

Column: bjc2012461x3.xls-S4-Unnamed_8
Caption: Click here for additional data file
Genes (74): PSD4, RPS6KA2, CREB3L1, AGA, F2R, CDKN1A, DRC3, NAT1, UBA7, NGFR, BTRC, IMPDH2, FST, NKX3-1, LRP2, INSR, PTPRM, CTSG, SFRP2, PTGER3, ITGA3, CSF3R, ARNT2, MPDZ, TBC1D9, DUSP6, DACH1, GNPTG, PIK3C2A, PHKA2, GRK4, PTGS2, JAM3, COL4A6, MSH3, FRS2, CYP1A1, NECTIN2, EIF4B, RUNX1, MLH1, DUSP5, DGKD, SLC11A2, PTPRB, CSNK1G3, NTRK2, HGSNAT, PDE4A, PDCD6IP, FGF7, GLA, ACAT1, LAMB2, FER, GGT7, IL6ST, ESR1, CCND1, RPS6KA5, GLI2, HPGDS, CGN, GLUD1, GADD45G, EXOC7, SMAD5, THSD4, EDNRA, CLN5, GNG12, RALB, STC2, SIRT3

Column: bjc2012461x3.xls-S4-Unnamed_13
Caption: Click here for additional data file
Genes (120): CSNK2A2, POLD1, VTA1, CDK1, PTTG1, RCC2, GTSE1, HIF1A, CD38, CCNB2, NRAS, CCNB1, DNMT3A, MCM7, DAPK1, SRM, DDIT4, MCM6, VEGFA, LAPTM4B, ESPL1, YWHAZ, MCM2, CDC25A, PML, ITPR3, POLE2, TPI1, RAD21, LDHB, POLD2, DKK1, CEP55, MCM4, CCL5, WARS1, ODC1, MCM5, GRK6, MCM3, MMP9, YES1, EIF4EBP1, RALA, CHEK1, RBL1, BUB1, SFN, PRKX, CDK6, NUSAP1, UBE2E3, SKP2, NCK1, ORC1, PPAT, IRAK1, ORC6, AP2S1, PNP, CDCA8, CBR3, STMN1, AMD1, DGKZ, CCNE1, NFKBIB, ATF4, CDCA7, ANLN, HJURP, IMPA2, NUF2, CBS, PFKP, BID, MYBL2, CHEK2, PDK1, PCNA, RAD51, PNPT1, AURKA, PSAT1, NUDT5, PDE7A, POLE3, VPS37B, PAICS, MAPK13, APRT, UGT8, RRM2, HPRT1, LAMP3, AK2, CDC7, SOS1, MSH2, BIRC3, CKS1B, CDK4, MAD2L2, ADSL, SMAP1, UBA2, TTK, WASF1, CDC6, RIPK2, GMPR, TGFA, E2F1, TFRC, POLR1A, CDCA3, DNMT1, CALML5, YWHAQ, CDC25B

Column: bjc2012461x3.xls-S4-Unnamed_17
Caption: Click here for additional data file
Genes (108): SERPINB5, PPP1CB, WWP2, PYCR1, GOT1, UBE2O, UBE2C, UBE2A, STAM, SLC25A5, UBE2L6, PLCB4, PSPH, CCNA2, POLE4, SESN3, POLR2J, GSTP1, HK3, MAP2K3, ASS1, VPS4A, IL2RG, GMDS, YBX3, SSX2IP, CHUK, ADI1, STK3, VDAC2, ALDH1B1, NFKBIE, GLDC, VANGL1, ALDOC, TDO2, DGUOK, IFNG, PRKCI, CCDC6, LDHC, ATP6V0B, PTK2, PPP5C, M6PR, IMPDH1, SHC4, KYNU, CXCL8, HDAC1, EGFR, PRIM2, PERP, EHD1, MMP7, PLK1, CKB, DUSP2, AHCY, MID1, PDE4B, PPP3R1, UBE2E2, HLA-G, CTSW, UBE2J1, DCK, AMH, PTPN7, ORC3, CUL2, CTSS, PAK2, CBR1, POLR2H, MAD2L1, AP1M1, CTSC, PDE9A, HLA-F, BRCA2, ATP6V1F, ACAT2, RBX1, CCNE2, ASAP1, PLD1, NT5C3A, ANAPC1, POLR2K, TFDP1, PPARD, IL2RA, SOCS1, CXCR4, MAP2K1, SH2D2A, ADAM17, CDC25C, BIRC2, MTMR2, CDKN2D, PTPRF, UBE2D1, POLA2, EIF4E2, CSNK2B, PMM2

Column: bjc2012461x3.xls-S5-Unnamed_8
Caption: Click here for additional data file
Genes (56): SLC7A5, UPP1, PNP, SERPINB5, MCM4, IL4I1, PRKX, VEGFA, IMPA2, RRM2, UGT8, CTSC, PFKP, CDC25A, SRM, CCNB1, PTTG1, LAMP3, TDO2, CCNB2, CCNA2, ECE2, E2F1, GTSE1, SH2D2A, CDK6, PLK1, KYNU, LDHB, CBS, EGFR, BIRC5, PDK1, HIF1A, INAVA, PLCB4, CDC25B, TTK, CALML5, PDE7A, UBE2C, MID1, PSAT1, DAPK1, CHEK1, ASS1, SOCS1, EIF4EBP1, LAD1, BUB1, LAPTM4B, AGO2, PLD1, AMD1, CCNE1, WARS1

Column: bjc2012461x3.xls-S6-Unnamed_4
Caption: Click here for additional data file
Genes (19): BMPR1B, CHRD, PLCB4, BTRC, GLI3, IL2RA, IL6ST, JAK3, IL20RB, WNT10A, IL23A, SOCS1, PRKX, WNT6, CISH, BMP7, CCND1, IL20, THBS1

Column: bjc2012461x3.xls-S7-Unnamed_1
Caption: Click here for additional data file
Genes (46): CCDC170, DRC3, CCNB1, UGCG, AMD1, AGO2, BIRC5, CDC25B, MAPT, TTK, CCNA2, UBE2C, SLC7A5, RABEP1, CBS, CDC25A, ANKRA2, INAVA, EVL, PDK1, CHEK1, IL6ST, MCM4, IMPA2, CCNE1, PLK1, SIRT3, LAPTM4B, CCNB2, SRM, LAD1, PFKP, E2F1, GLI3, EIF4EBP1, BUB1, PTTG1, VEGFA, STC2, IFT88, PRKX, MYL5, RRM2, ARNT2, NAGS, NAT1

Column: bjc2012461x3.xls-S8-Suppl_Table_8_A_Set_of_differentially_expressed_genes_between_VEGFA_and_VEGFA_normal_-_wtTP53_ER_samples
Caption: Click here for additional data file
Genes (500): CXCL14, FCMR, SRPK1, FABP4, OMD, GTPBP4, JMJD4, PLA2R1, EVA1A, FXR1, SACK1D, DPT, HDGF, MS4A4A, EGLN3, TNS3, MRPL19, SUPT5H, ZNF750, SNTB1, NUDT5, HSD17B10, NDUFB4, MRPS18A, SPON1, TPSAB1, SLC31A1, PDK3, MRPL2, PRKCD, TESK1, NUP155, CHRDL1, TMEM273, GNB1L, IL16, NAP1L3, DLG3, CAPRIN1, MORC2, HGF, ADGRG1, ERO1A, KDM1B, CCT7, TAC1, KCNE3, IMP4, SNAP47, ADRA2A, GRPEL2, UBE2A, JCHAIN, ACKR1, PSME4, JAGN1, CD48, CHL1, TUG1, HIRA, PHACTR4, CLIC4, BMP8A, POLDIP3, ATOH8, CPA3, RBP4, GGCX, SH3D19, AP2S1, DPYD, ENPEP, RBP7, PIK3CD, CSPG4, RAI2, ZDHHC5, SEC63, CCL19, KCNK5, GIGYF2, GPI, MTMR12, SVEP1, ELOVL1, TIMM10, GZMK, CPVL, ASTN1, MRPL36, CEP76, PELO, NHSL3, ARHGAP25, ZNF593, MCUR1, CLIC5, TNFAIP1, C6orf136, IGSF6, MAPKAPK2, HSP90AB1, OLFML2A, PUS10, MIEF1, CSNK2B, PBRM1, COXFA4L2, SLC29A1, SNCA, SV2B, UFD1, CBX1, IL7R, GBF1, IL27RA, FGL2, COL4A2, PPP1R11, ARHGDIA, DCAF17, ANXA1, RELN, GRAMD4, TMEM41B, HACD2, GZMA, CENPA, NAALAD2, HSF2, IL17RC, OGFR, ZFAND3, PPARG, ARPC5L, GOT1, LRPPRC, TXLNA, PSTK, CEP112, CACHD1, CCNC, NAPG, PSMD8, CCT3, IRF8, C1R, CRYL1, MAL, SRPX, CUL7, RASGRP1, STX11, ATL3, AATF, EIF4G1, RPN2, VASP, COX7A2, MRPS16, PFDN2, CDH13, PSMD12, CDC5L, PLA2G4A, NOTCH3, CFH, PRIM2, DPY30, ATG5, HSPA14, C9orf72, CXCL12, MRPL14, HHEX, CEBPG, NUDT11, EVC2, GCAT, LSR, AKIRIN1, MBOAT2, MS4A2, TBC1D22B, SEC61A1, AMPH, ARF4, SLAMF1, CTPS1, LPAR1, PCBP1, P4HB, HK2, SEH1L, GNAL, BCR, VWA1, MCM3, SELP, ARFGEF2, MACO1, TAGLN2, RANGAP1, KIF5B, FBLN5, PNO1, ZCCHC24, IL24, OLFM1, VPS72, PTTG1IP, JAM2, CSNK1D, POLR3A, KPNA6, DIRAS3, RNF114, GAS2, NAA10, AGBL5, CCDC137, ENPP2, PPP1R7, IL17RB, HSPB6, SLC16A3, HLA-DPA1, CCDC80, MYH9, ESM1, HLA-DRB3, COL13A1, B4GALT3, NCBP2, MAMDC2, CILP, STAM2, LCLAT1, POLR1C, ALDH18A1, ARHGAP15, TMEM255A, PSMB4, CD36, SRP72, PLOD1, FAM162A, IGF1, IGFBP6, CELF2, PROS1, MTX1, PLIN1, PSMA1, TLE1, ACTR1A, RTN4R, GTF3C6, CUTA, FOXK2, TMED3, STIMATE, EFCAB14, PCDH17, P4HA2, DNMT1, THBS4, GPR4, BIRC3, USP14, BRPF3, FBLN2, BRCC3, CTSG, MRGPRF, MCM5, RPS4X, GLT8D2, ACACB, H2BC5, UQCR10, VARS1, MEOX1, CDC50A, MAT2A, YES1, COL18A1, LAMP2, SNCAIP, DYSF, TPI1, ABCA9, SPRY2, TK1, ARF3, HELZ2, RAPH1, CD2, ABI3BP, ALDH1A2, BDKRB2, HLA-DRB5, AARS2, PRPF4, CH25H, GJC1, ZBTB7B, FAXDC2, GBA1, SYK, SNRPA, AP1B1, CD1C, PREP, RPP38, PSMC4, TBCD, SYNPO2, KLRB1, SLC28A1, RRP36, ROPN1L, TMEM63B, RBMS3, LAMA2, MIF, SLC40A1, FOLR2, TMEM119, FCER1A, SLIT2, EGLN2, PLA2G1B, NIBAN2, NME5, BAG6, SCARA5, HGS, TUBA4A, FAM219A, AKAP12, FMO2, PLIN4, GTPBP2, GPD2, HLA-DRB1, PSMD14, PEX13, TM9SF4, DHTKD1, HLCS, ALDH1A1, FAT4, CCDC167, VEGFA, C11orf71, CCDC69, EIF3I, YIPF3, TBCC, TPSB2, UBE2O, GPD1, NDUFS1, FOLH1, MRPS10, SIGLEC5, NDRG1, RAB11FIP5, THAP4, UST, IL18R1, CLEC10A, PDK4, ADAMTSL2, FN3KRP, CTDSPL, PGK1, ANGPT2, TMT1A, C7, NDUFV2, MFAP4, PTPRF, SMARCB1, HS6ST1, TOMM34, RPL34, DDT, SLC35B2, SNRPD3, PFDN6, ZNF521, TMEM165, GOLGA1, CUL4B, PSMA7, YDJC, GPR183, PGM5, FABP5, GALNT15, GAS7, NPY1R, THSD7A, NFATC2, FLT1, PNPO, AFTPH, LGALS2, PCYT2, GPR146, C1S, PRSS8, HLA-DQB1, CCDC47, NGFR, USP37, CHCHD10, NLGN4X, MOGS, FXYD1, EFNA4, KCNN2, APLN, DNASE1L3, UXS1, AIFM1, HUWE1, LDHA, KLHDC3, MS4A7, SLC9A1, CAVIN2, BYSL, RRP1B, COL4A1, HLA-DRB4, NLRP1, BCL2L13, MCAM, MT1M, RUVBL1, ABCF1, F2RL2, NOS1AP, SHOX2, GMCL1, USP42, TM9SF3, CD52, CNRIP1, TSPAN7, VCP, TCOF1, NFYA, NSG1, FAM199X, MAB21L1, ELF3, HLF, PDGFRL, SRPRA, CCDC8, CFD, VDAC2, BOLA3, JAML, GPS1, MMACHC, MEA1, SPRING1, NANOS1, ALDOA, SLC27A4, RRP12, SPRY4, DESI1, KLHL27, RTL10, FBLN1, CLPTM1, NSD1, RUNX1T1, HMGB3, PTGER4, RPL21, ITGA1, TRAF4, MATN2, TNN, SMTN, HLA-DPB1, GSTM5, MTX2, STAMBP, PLA2G4C, ERI3, NDUFA6, LRRN3

Column: bjc2012461x3.xls-S10-Unnamed_3
Caption: Click here for additional data file
Genes (16): RPTOR, PDPK1, PRKAA1, IGF1, STK11, VEGFA, PIK3R3, PIK3CA, MAPK3, MTOR, BRAF, EIF4EBP1, RICTOR, ULK3, MLST8, MAPK1
